Paper: PMC5341332
Source: Rummagene, which extracts columns of genes from supplementary tables. Genes are given as human symbols even where the study used another organism, and not in the table's order.

Column: oncotarget-07-86948-s002.xlsx-Table_S-1-Unnamed_2
Caption: a stringent peptide false discovery rate of ≤0.01%, as calculated by the Percolator algorithm (**Supplementary Tables S1A–S2A**)
Genes (147): APMAP, SCARB2, DCBLD2, SLC29A1, ADAM15, LAMP1, ADCY9, NECTIN1, PTPRG, IL18R1, ATRN, HLA-A, PTK7, TPBG, ITGB5, M6PR, CADM3, PRNP, LMAN2, ATP6AP1, ICAM1, TFRC, PCDH7, MCAM, SLC6A15, TACSTD2, ANGPTL4, BTN2A1, PTGFRN, LRP1, F3, ADGRE2, EFNB1, SLC39A14, CDH4, SLC22A4, EMP1, GOLM1, ATP1B1, SYPL1, FAM171A1, SLC1A5, ATG9A, PON2, IGF2R, CLPTM1, SLC4A10, NPTN, ITGB1, THBD, GPC1, ATP1B3, PLAUR, CD55, ADCY3, NRP1, AXL, SLC12A2, PROCR, SLC2A1, OSMR, LAMC1, ALCAM, SLC26A2, SLC6A8, SLC1A4, ITGAV, PTPRJ, CLDND1, SCARB1, TIMP1, ITGA5, NT5E, SLC39A6, ADGRG2, NEO1, EFNB2, CD276, PLAU, IFNGR1, FN1, BSG, SIRPB1, ITGA6, LTBR, LRRC8A, TSPAN6, PLXNB2, ITGA2, NTSR1, CD70, MPZL1, ADAM10, LGALS3BP, ITGB4, GPR107, CDH13, SLC3A2, HYOU1, IL1RAP, INSR, TM9SF3, CEMIP2, ITGA4, PVR, PACC1, CDH2, IL6ST, CD58, PCYOX1, ANO6, EGFR, AREG, BST2, DSG2, CD44, CDCP1, MICA, ITGA3, CLMP, IGF1R, CD46, SLC39A10, MME, SLC26A6, ANTXR1, SLC7A1, EMB, HLA-B, FAM234A, EPHA2, SLC38A1, SLC43A3, CD59, ITGA1, JAG1, FAS, KIRREL1, ANPEP, CD47, DAG1, SLC30A1, CD109, LAMB1, PTPRM, ADGRG6, GGT5

Column: oncotarget-07-86948-s002.xlsx-Table_S-1-Unnamed_7
Caption: a stringent peptide false discovery rate of ≤0.01%, as calculated by the Percolator algorithm (**Supplementary Tables S1A–S2A**)
Genes (49): CD109, IL6ST, CD47, ITGA1, ALCAM, FAS, CD58, ITGB1, IGF2R, F3, ADGRE2, LRP1, MME, SIRPB1, ICAM1, ATP1B3, ITGAV, CD46, CDH2, PLAUR, IL18R1, INSR, IGF1R, CD276, CD44, PTGFRN, ANPEP, BSG, BST2, LAMP1, NECTIN1, CD59, CDCP1, ADAM10, TFRC, CD55, JAG1, ITGA6, ITGB4, NRP1, CD70, ITGA5, MCAM, PRNP, PTPRJ, THBD, PVR, IFNGR1, NT5E

Column: oncotarget-07-86948-s002.xlsx-Table_S-2-Unnamed_2
Caption: a stringent peptide false discovery rate of ≤0.01%, as calculated by the Percolator algorithm (**Supplementary Tables S1A–S2A**)
Genes (121): GLG1, ALCAM, NUP210, ITGB1, STT3B, LAMP2, SLC43A3, PACC1, SLC3A2, ADCY9, FAT2, SLC39A10, MET, CD44, L1CAM, ITGAV, MICA, ATP1B3, CD46, NPTN, LYPD3, CLMP, PROCR, M6PR, ITGA5, ITGA2, LRP1, SSR2, MSLN, SLC29A2, GBA1, SLC39A14, LTBR, PSAP, PCYOX1, TM9SF3, SLC29A1, TMEM87A, HLA-B, FLRT3, SLC1A4, ITGB4, CD109, ANO6, SLC22A4, MPZL1, THBS1, FAS, TSPAN3, PLXNB2, ATG9A, FAM20B, APMAP, LRRC8A, ATP1B1, SCARB2, ANPEP, SLC39A6, CD55, CDCP1, ITGA3, ITGA6, FAM171A1, TPBG, KIRREL1, CD47, SUSD2, ADAM10, HYOU1, FAM234A, PTPRG, NCEH1, TACSTD2, LDLR, CPD, PLOD2, LAMP1, SERPINH1, TMED4, SYPL1, LMAN2, SLC26A2, TSPAN6, TMEM245, PTGFRN, NT5E, STT3A, PTK7, PRNP, PVR, CD276, BST2, AXL, MPZL2, GOLM1, LGALS3BP, CERS2, F2R, EMP1, ATRN, SLC44A2, ADAM15, DSG2, RYK, ITGA1, BSG, PLOD1, INSR, PTPRF, ICAM1, PON2, SLC7A1, LAMB1, CLDND1, F3, DSG3, CDH13, HS2ST1, EGFR, CD59, SLC2A1

Column: oncotarget-07-86948-s002.xlsx-Table_S-2-Unnamed_7
Caption: a stringent peptide false discovery rate of ≤0.01%, as calculated by the Percolator algorithm (**Supplementary Tables S1A–S2A**)
Genes (32): ALCAM, ICAM1, FAS, ITGA1, L1CAM, CDCP1, ADAM10, ITGB4, NT5E, ANPEP, BSG, CD44, INSR, LAMP2, BST2, ITGA6, PRNP, LRP1, CD109, CD59, ITGAV, CD55, F3, ITGA5, CD46, PVR, ITGB1, LAMP1, PTGFRN, CD47, ATP1B3, CD276

Column: oncotarget-07-86948-s002.xlsx-Table_S-3-Unnamed_4
Caption: a stringent peptide false discovery rate of ≤0.01%, as calculated by the Percolator algorithm (**Supplementary Tables S1A–S2A**)
Genes (62): IGF2R, CLPTM1, SLC6A8, SLC12A2, SCARB1, DCBLD2, IGF1R, OSMR, THBD, SLC1A5, CADM3, IFNGR1, CD58, SLC6A15, MCAM, ADGRG2, CD70, PCDH7, GPC1, SIRPB1, SLC26A6, NEO1, GGT5, SLC30A1, LAMC1, SLC4A10, PLAU, JAG1, ATP6AP1, CEMIP2, ITGB5, CDH4, BTN2A1, ANTXR1, SLC38A1, ADGRG6, ANGPTL4, DAG1, IL1RAP, TFRC, EFNB2, ITGA4, EMB, IL6ST, CDH2, EFNB1, EPHA2, PTPRJ, IL18R1, TIMP1, MME, NTSR1, HLA-A, GPR107, ADCY3, AREG, NRP1, NECTIN1, FN1, PTPRM, PLAUR, ADGRE2

Column: oncotarget-07-86948-s002.xlsx-Table_S-3-Unnamed_11
Caption: a stringent peptide false discovery rate of ≤0.01%, as calculated by the Percolator algorithm (**Supplementary Tables S1A–S2A**)
Genes (43): CD47, SLC1A4, TPBG, ITGA2, CDCP1, PROCR, ALCAM, SLC7A1, DSG2, PLXNB2, NPTN, BSG, ADAM10, ITGAV, ADAM15, ANO6, ITGA3, LRP1, FAM171A1, CLMP, CD44, CD276, PTK7, BST2, INSR, ANPEP, ATP1B3, ATRN, ICAM1, NT5E, SLC22A4, ITGA1, AXL, SLC39A6, PRNP, ITGB1, CD46, CD109, F3, ITGA5, SLC3A2, PACC1, CD59

Column: oncotarget-07-86948-s002.xlsx-Table_S-5-Unnamed_9
Caption: a stringent peptide false discovery rate of ≤0.01%, as calculated by the Percolator algorithm (**Supplementary Tables S1A–S2A**)
Genes (66): MME, ITGA1, FCRL2, EVI2B, TFRC, IGF2R, ALCAM, TNFRSF10D, TNFRSF10B, ITGB1, TLR3, CD14, ADAM10, ATP1B3, CD55, MCAM, NRP1, HMMR, KDR, CD46, L1CAM, TNFRSF1A, JAG1, CDCP1, CD109, IL18R1, ITGA6, CD68, CD151, CD8A, ITGA5, TLR1, PTPRJ, NT5E, LAMP1, F11R, LRP1, ERBB2, ITGAV, CD47, CD44, LAMP2, IL6ST, PTGFRN, PLAUR, IFNGR1, NECTIN3, FAS, IL17RA, ICAM1, CD9, CD276, ANPEP, F3, MELTF, SDC1, CD320, ITGB4, CD81, CDH2, SDC2, THBD, BSG, BST2, CD59, CD99

Column: oncotarget-07-86948-s002.xlsx-Table_S-6-Unnamed_9
Caption: a stringent peptide false discovery rate of ≤0.01%, as calculated by the Percolator algorithm (**Supplementary Tables S1A–S2A**)
Genes (53): IGF2R, SDC1, ATP1B3, FAS, ITGAV, CD109, ITGA5, ITGB2, F3, TLR3, IFNGR1, CD276, ERBB2, ADAM10, ALCAM, BST2, CD99, ITGA1, FGFR1, LRP1, CD44, CD151, CDH2, TFRC, TNFRSF10A, CD81, THBD, F11R, CD9, CD47, CD46, CD70, CD14, BSG, CD63, MST1R, LAMP1, MUC1, CD55, CDCP1, NECTIN2, ITGA6, PTGFRN, CDH1, CD59, NT5E, TNFRSF10B, ITGB1, ANPEP, PVR, LAMP2, ITGB4, CD8A

Column: oncotarget-07-86948-s002.xlsx-Table_S-7-Unnamed_3
Caption: a stringent peptide false discovery rate of ≤0.01%, as calculated by the Percolator algorithm (**Supplementary Tables S1A–S2A**)
Genes (299): BMPR2, SCNN1A, FAT1, GRAMD2B, HMMR, IL33R, GNAI1, PTCHD1, CDH4, SPARC, CLMP, NRSN2, CANT1, FADS2, SLC38A1, SEMA4B, SIRPA, LRP10, FAM174A, NCKAP1L, FAM20C, LGI1, GNA15, SLC22A4, DOCK4, CTDNEP1, SCNN1G, DAB2IP, CPEB4, RHBDD1, RIPK2, POTEI, IL6ST, ADAM17, NOTCH3, POTEC, SLC12A6, ANTXR2, IFT27, SLC22A5, TGFB1, CST3, CA11, ANGPTL4, EPHB2, LMBR1, MEGF8, SLC6A6, PLAU, ABCA2, ATP11A, IL17RA, CNNM4, CDH24, LRP6, COL4A6, SPPL2A, FAM151A, ABCC8, TTYH3, CRCP, TLR1, XIRP1, TAPT1, SLC1A3, SLC39A6, COL6A3, PSCA, GPR107, LOXL2, SLC5A3, TNFRSF6B, CDC42EP2, XKR8, SLC38A7, TBC1D10A, DMD, IL1B, DAB2, TEK, BCAR1, ROBO1, TM9SF1, KRT85, PPP4R3A, LTBR, SMTN, CNTNAP1, SLC30A5, ANTXR1, EMB, MCAM, TUSC3, ABCD1, MELTF, IQCB1, STEAP2, PLSCR3, CXCL8, ABCC5, EVI2B, RFTN1, EXOC6, C1RL, MME, GNG4, SLC9A6, FAM3A, SLC9B2, EOGT, PACC1, IFT25, CADM3, CRTAP, SERPINE2, PTPRE, SDC3, SHARPIN, SLCO4A1, IGFBP6, PCNX1, ADIPOR1, FBN3, PAM, ULBP3, TNFRSF10D, TGFBR2, IL1A, GNG2, SLC22A11, CDK5RAP1, HSPG2, L1CAM, TTLL8, TNFRSF1A, VCAN, ZSWIM8, EPHB4, RAPH1, NRP1, F2, PAG1, NEXN, SLIT2, SDC2, ECM2, SERPINA6, ADAM12, ITFG1, GSE1, HLA-C, CIAO2A, FGF2, ADGRG6, LRPAP1, ABCC2, TLL2, COL4A2, IL10RB, VIPAS39, DEFB128, TRPM8, TF, TMEM59, TNS2, SERPINE1, ATP10A, EFEMP1, HOMER1, NECTIN3, GNG5, STX3, DAGLB, VLDLR, GGT5, ABCG5, LAMB2, IFT172, SLC16A2, ADRA1A, SNAP47, ICAM1, PLAUR, ABCA13, NECAP1, SIPA1L3, MAGED1, CLNS1A, SLC7A11, PLBD2, GPRIN1, LTBP3, LEPROTL1, CDC42EP1, FN1, RNF114, C5AR2, HLA-A, SLC36A1, KCNK1, LRP8, ADRB2, CLDND1, CELSR1, PSENEN, DCD, SLC7A2, MFAP3, GJC1, PRPH, TYK2, KDR, KRT33B, TYRO3, ORM2, SLC9A7, GNA12, SPG21, TSPAN4, SLC19A2, SEMA4C, IL12RB2, SLC52A2, SPRY4, KLHL20, ADGRG2, VSIR, LRFN2, IL18R1, STIM2, TTC7A, FZD8, HLA-F, GIGYF1, SLC19A1, SH3D19, ASXL2, JAG1, HOMER3, CD68, AMIGO2, DTNB, CDH13, SERPINA3, KCTD12, PTPRJ, THBS2, ECEL1, GPR108, HLA-B, PDZK1IP1, NRCAM, PDPN, GPC4, PRSS27, STEAP1, ATAD5, COL4A5, AREG, SLC20A1, IL13, RAB29, MUC5B, ZFYVE27, STC2, LOX, RASSF8, FGF12, ATRN, SLC2A3, GRAMD1A, SCNN1B, IFT56, TIMP1, IFNGR2, VTI1A, TEX15, PTPRM, SMOC1, TM4SF1, ENDOD1, EGFL7, ITGA10, TFPI, LRP12, ENG, CGREF1, PTGER1, ANO8, FUCA2, RAP2A, SLC12A9, IL1RAP, COL4A1, KRIT1, CD320, ANKH, PRRG1, TM7SF3

Column: oncotarget-07-86948-s002.xlsx-Table_S-7-Unnamed_10
Caption: a stringent peptide false discovery rate of ≤0.01%, as calculated by the Percolator algorithm (**Supplementary Tables S1A–S2A**)
Genes (166): GPRC5A, SDC4, TNFRSF10B, ERBIN, ATP13A1, ABCC1, XPR1, NPTN, FAM3C, CDH2, ITGA3, ATP13A3, AXL, CD276, CD81, TGFBI, PLXNA2, DNAJC5, VEZT, EFNB1, SLC1A5, ANO6, AGTRAP, PRSS3, HRAS, EFR3A, BSG, CLTA, PGRMC1, ABCC3, NOTCH2, APMAP, ADCY3, STX8, STX4, REPS1, TMEM165, CLPTM1, PON2, MPDZ, ZC3HAV1, CPD, ABCA6, FADS1, SNAP23, WDR1, ITGA2, GNA11, GLIPR1, PNN, CAP1, GNAQ, MSN, TEX264, ABCC4, SLC39A7, ADPGK, RHOC, SACS, CD55, ANO10, SLC20A2, LTBP1, PTGFRN, BLTP2, SLC38A2, DEGS1, EPS15L1, LGALS3BP, KRAS, SLC6A15, SLC9A1, NCSTN, PXDN, VANGL1, LAMA5, GPC1, RRAS2, MANF, CD99, GPI, PODXL, EPS8, TBC1D10B, PARD3, MYDGF, EPHA2, ASAP1, LGALS1, NHERF1, ANXA2, UTRN, SLC30A1, VAPA, PLXNA1, ZC3H7A, SCAF1, KDSR, ITPRID2, SIGMAR1, EPB41, UBXN4, PDZD8, LGALS8, TMUB1, TFIP11, ITGB1, NT5E, PALM2AKAP2, LRP1, GNAI2, IGF2R, CD99L2, AGRN, ATP1A1, PKD2, CNPY2, APP, ERBB2, STX7, AMFR, NF2, EZR, ITGA5, CHID1, GNAS, ADAM9, TFRC, IFITM3, FAM20B, FLOT1, SLC12A4, MESD, CCDC47, ANPEP, UNC45A, SDCBP, KIRREL1, CLTB, ANXA6, CDCP1, RELL1, NENF, FLVCR1, MLEC, SLC4A7, CLIC4, TMEM131, DST, FLOT2, CLCN7, LAMB3, TM9SF2, LAMC1, SBF1, ANXA4, MAGED2, OGFR, MFAP1, FBN2, NCEH1, SLC4A2, ITM2B, NRAS, ADAM15, VTI1B

Column: oncotarget-07-86948-s002.xlsx-Table_S-8-Unnamed_3
Caption: a stringent peptide false discovery rate of ≤0.01%, as calculated by the Percolator algorithm (**Supplementary Tables S1A–S2A**)
Genes (305): VTI1A, GIGYF1, IFT172, TNS2, ANGPTL4, GRAMD2B, SLC22A5, NCKAP1L, PLAU, SLC19A1, IL6ST, GPR108, TAPT1, TTLL8, CNNM4, PTCHD1, SLC38A7, POTEI, IFT25, GNA12, FUCA2, SLC9B2, CXCL8, VCAN, SERPINA3, C5AR2, GSE1, L1CAM, GNA15, TSPAN4, ITGA4, SLC9A6, MEGF8, EOGT, CDK5RAP1, DAGLB, PTPRM, LMBR1, ABCC5, TGFB1, CST3, SLC7A11, CADM3, ABCC8, FAM151A, CD320, HOMER3, ABCC2, TLL2, CA11, SLC22A11, IL18R1, FGF12, TTC7A, LTBP3, VIPAS39, IQCB1, SDC2, PTPRE, TNFRSF1A, BCAR1, JAG1, SLC30A1, NECTIN3, LRPAP1, KLHL20, SPG21, XIRP1, SLC4A10, FAM3A, HLA-A, LRFN2, ATP11A, SLC26A6, MFAP3, VSIR, SMTN, RAP2A, SLC36A1, XKR8, SLC16A2, LRP10, SEMA4C, SPARC, F2, DAB2, TFPI, DAB2IP, ANKH, ADGRG2, EPHB2, TRPM8, COL4A2, LEPROTL1, TM7SF3, IFT56, PDPN, SERPINE1, SCNN1G, GNG2, NOTCH3, TM9SF1, ABCD1, ENG, HLA-B, SPRY4, PRPH, ASXL2, ULBP3, STIM2, LRP8, TYK2, FGF2, HSPG2, ADAM17, SDC3, TEK, GGT5, ROBO1, SLC12A9, EVI2B, GPC4, COL4A6, HLA-F, TBC1D10A, IL13, ANO8, MME, ADIPOR1, IFNGR2, KCTD12, RIPK2, ADRA1A, SH3D19, NTSR1, HLA-C, THBS2, EMB, SHARPIN, POTEC, ANTXR1, SLC7A2, RHBDD1, FZD8, SMOC1, SLC2A3, SLIT2, IL1RAP, COL6A3, IL33R, PAM, MELTF, CD68, SLC30A5, IL17RA, CDC42EP2, KDR, LOXL2, TYRO3, SLC1A3, GNAI1, RFTN1, SERPINE2, PDZK1IP1, ATP10A, FADS2, PRRG1, ATP6AP1, COL4A5, COL4A1, EFEMP1, CANT1, ITGA10, ANTXR2, MCAM, LRP12, PAG1, TGFBR2, ECEL1, CRCP, KRIT1, KRT33B, ECM2, STEAP2, ATAD5, RAPH1, CPEB4, CD70, FAM174A, SNAP47, CDH4, ORM2, SLC52A2, CDH24, CLNS1A, SIRPB1, PCNX1, SLC38A1, TNFRSF10D, SIRPA, FAT1, PTPRJ, TIMP1, LRP6, GPRIN1, IL1A, PPP4R3A, LAMB2, DCD, HMMR, ITFG1, SEMA4B, NECTIN1, FBN3, NEXN, MUC5B, TF, CDC42EP1, ADRB2, STC2, RAB29, ABCA2, PCDH7, ADAM12, GPR107, TM4SF1, ADGRG6, ADGRE2, ZSWIM8, CRTAP, NRP1, TTYH3, LGI1, C1RL, CNTNAP1, TNFRSF6B, DEFB128, STX3, LOX, GNG5, SLC12A6, IGF1R, SLC5A3, AREG, CIAO2A, KRT85, FAM20C, SLC6A8, CTDNEP1, RNF114, CGREF1, SLC20A1, CELSR1, GJC1, PLAUR, NECAP1, SERPINA6, SPPL2A, DOCK4, PSCA, NRCAM, RASSF8, ABCA13, TUSC3, VLDLR, PLSCR3, STEAP1, TEX15, DTNB, CD58, FN1, PTGER1, ABCG5, NRSN2, SCNN1A, HOMER1, ZFYVE27, MAGED1, IL1B, TMEM59, TLR1, PSENEN, SLCO4A1, GRAMD1A, SCNN1B, EGFL7, EXOC6, SIPA1L3, PRSS27, BMPR2, IFT27, AMIGO2, EPHB4, SLC19A2, CEMIP2, IL12RB2, SLC9A7, ENDOD1, PLBD2, KCNK1, SLC6A6, GNG4, IGFBP6, DMD, IL10RB

Column: oncotarget-07-86948-s002.xlsx-Table_S-8-Unnamed_11
Caption: a stringent peptide false discovery rate of ≤0.01%, as calculated by the Percolator algorithm (**Supplementary Tables S1A–S2A**)
Genes (193): PLXNB2, STX7, SLC30A1, SLC3A2, ICAM1, FBN2, F3, FAM20B, ITGAV, SIGMAR1, STX4, TEX264, ATP13A3, DEGS1, KIRREL1, PON2, SBF1, SLC6A15, AGTRAP, UBXN4, ANPEP, GPI, EFNB1, DST, WDR1, SLC39A7, RELL1, PGRMC1, FLVCR1, GPC1, MPDZ, CLMP, ANO6, FADS1, ITGA3, ZC3HAV1, CLTA, MESD, TNFRSF10B, TMEM131, CD55, SLC7A1, TM9SF2, APMAP, ABCC4, TMEM165, EZR, NRAS, CCDC47, DNAJC5, SCAF1, FLOT2, CLIC4, GNAQ, VANGL1, MLEC, CD276, GNAS, XPR1, OGFR, MSN, ITM2B, PTK7, MFAP1, SLC4A2, IFITM3, CD59, ANXA4, ADAM9, PODXL, LAMA5, AMFR, CD99, TFRC, TGFBI, SLC38A2, CLTB, ADCY3, PDZD8, ABCA6, ATRN, SACS, PKD2, BSG, ADAM10, CD44, UTRN, NCEH1, NF2, NOTCH2, SDCBP, CHID1, PARD3, VEZT, LGALS3BP, TPBG, SLC1A4, FLOT1, RHOC, SLC22A4, LRP1, FAM171A1, KDSR, TMUB1, CLPTM1, MANF, GPRC5A, NENF, CD99L2, ANO10, CNPY2, PLXNA2, RRAS2, REPS1, CD81, EPS8, ERBIN, BST2, AXL, PROCR, NT5E, TBC1D10B, UNC45A, ITGA1, FAM3C, KRAS, CPD, CLCN7, DSG2, CDH2, PNN, PACC1, APP, SLC39A6, ABCC1, LAMB3, STX8, MYDGF, ERBB2, CAP1, CD109, PXDN, LGALS8, ATP13A1, SDC4, LTBP1, MAGED2, ITPRID2, SNAP23, NPTN, AGRN, ANXA2, PALM2AKAP2, ATP1A1, BLTP2, EPS15L1, IGF2R, ADPGK, PLXNA1, EPB41, PRNP, ITGB1, GNAI2, LGALS1, INSR, ITGA5, GNA11, ITGA2, ANXA6, TFIP11, ADAM15, CDCP1, CD47, NHERF1, ABCC3, VTI1B, EFR3A, SLC4A7, HRAS, VAPA, ASAP1, PTGFRN, ATP1B3, GLIPR1, SLC1A5, EPHA2, NCSTN, LAMC1, PRSS3, SLC9A1, SLC12A4, SLC20A2, CD46

Column: oncotarget-07-86948-s002.xlsx-Table_S-10-Unnamed_3
Caption: a stringent peptide false discovery rate of ≤0.01%, as calculated by the Percolator algorithm (**Supplementary Tables S1A–S2A**)
Genes (84): EXOC1, ROCK2, TBK1, PTEN, PIK3CA, PPP1CA, RALGAPA1, PTPN11, RASA1, EXOC7, ROS1, NFKB1, NRAS, SHC1, MAP2K2, EXOC4, RASGRF1, RHOB, DAB2IP, EXOC6, INSR, ICMT, EGFR, RAC2, GRB2, TSC2, MCM5, SHOC2, ROCK1, PAK2, ERBB2, MCM7, CCNA2, RPS6KA2, KRAS, ARAF, PIK3R1, MAP2K1, STK3, TSC1, EXOC3, CBL, EIF4EBP1, PRKAG2, SPRY4, PAK4, FOSL1, EXOC5, RASSF7, RAC1, PRKAB1, MCM3, PIN1, MCM6, TFDP1, FANCA, PDGFRA, RALA, RASSF8, MET, MTOR, SCRIB, HRAS, PEBP1, ERF, MAPK1, ARHGAP35, RALBP1, EXOC8, RPTOR, IRS2, DUSP4, PRKAA1, PLXNB1, CASP8, ARHGEF2, RB1, RHOA, RHOC, FNTA, RPS6KA1, NF1, MCM4, FNTB

Column: oncotarget-07-86948-s002.xlsx-Table_S-10-Unnamed_11
Caption: a stringent peptide false discovery rate of ≤0.01%, as calculated by the Percolator algorithm (**Supplementary Tables S1A–S2A**)
Genes (76): NF1, RPS6KA1, PRKAA2, E2F1, MTOR, EXOC7, PRKAG2, TSC2, RPS6KA3, RPTOR, RCE1, RAC2, NFKB1, RALA, RPS6KB1, RALB, CDK6, MET, MAPK1, IRS2, PRKAA1, MCM4, EXOC2, HRAS, CBL, RHOC, MCM6, PRKAB1, MAP2K2, PAK2, ROCK2, PDGFRA, EXOC3, PPP1CA, PEBP1, PRKAG1, FNTA, FGFR1, ICMT, ARHGEF2, MCM7, ERF, PIN1, MAP2K1, EXOC5, PRKAB2, GRB2, ROCK1, AKT2, KRAS, ARHGAP35, EXOC8, AKT1, RAC1, ROS1, ERBB2, SCRIB, EXOC4, SHC1, ARAF, PAK4, EGFR, MAPK3, PLXNB1, CASP3, INSR, NRAS, MCM5, RASAL2, CDK2, PTPN11, SHOC2, TBK1, MCM3, RAF1, PIK3R1
